Source: Rummagene, which extracts columns of genes from supplementary tables. Genes are given as human symbols even where the study used another organism, and not in the table's order.

Genes (10): HMOX1 MMP9 MYD88 TLR1 TLR2 TLR3 TLR4 TLR6 TLR7 TLR9
Column: v1.xml-Table_1-Protein_Gene

Paper: PMC3500631
